Paper: PMC3789580
Source: Rummagene, which extracts columns of genes from supplementary tables. Genes are given as human symbols even where the study used another organism, and not in the table's order.

Column: medscimonit-19-797.nxml--Cytokine_pg_mL
Caption: serum cytokine levels at diagnosis in children and adults with ITP is presented in **Table 4**  Serum cytokines in children and adults with newly diagnosed ITPIL-1αIL-2IL-3IL-4IL-6IL-10TNF-αIFN-α
Genes (5): IL10, IL2, IL3, IL4, IL6
